Paper: PMC5655136 (part 2 of 3)
Gene lists read by software from the paper's tables and supplementary files (Rummagene). Names were converted to human gene symbols, whatever the organism studied; row order is not kept.

Column: elife-29702-supp2.xlsx-Fig_4B-Overlap_of_both_lists
Caption: et al., 2015; Wang et al., 2015 (Figure 4B and Figure 4—figure supplement 1B) (**Supplementary file 2**)  Gene lists used in this work
Genes (1207): SSRP1, AASDHPPT, TSLIG1, SUZ12, MRPL35, SMU1, TTC27, CASC3, MTHFD1, SDAD1, ZBTB35, PRPF38B, RBBP8, KPNB1, CENPA, COPS4, NUS1, DNAJC9, MCMBP, EIF2B2, CTC1, BUD23, MYBBP1A, FDPS, RPL24, SAP18, RPAP1, LIG1, RFWD3, WDHD1, RRM2, TOMM22, SEC16A, COG8, SNAPC1, CDC23, PPP2CA, SUDS3, MRPS6, GNL3L, XPO1, VPS25, RCC1, POLA1, UBE2S, PSMA3, PGGT1B, RPL13, TCP1, RRP7A, GMPS, RPL26, COPB2, PAF1, DDX24, POLR3H, HSCB, ANAPC5, TUBE1, TPT1, EIF3B, TUBG1, NCAPH, QRSL1, SARS2, PRMT5, ELP2, NSL1, POLR1E, NDC80, GTF3C3, RPL13A, ATP6V0C, ERCC2, COG3, THAP12, SKA3, RPL4, EIF2B4, PRPF4, MRPS14, MRPL20, UTP25, ATP2A2, YLPM1, UTP4, CENPW, DDX49, UBR4, POLR1B, CENATAC, EIF4A3, VPS13D, DHX8, CRLS1, SPOUT1, TIMM10, COPB1, NEDD8, MPHOSPH10, RPP30, DHX38, TSEN2, EXOSC10, HUS1, VARS1, DBR1, MRPS35, KCMF1, LAS1L, ORC6, HAUS1, PSMA1, MED20, MIS18BP1, UBL5, PGK1, MED15, GTPBP4, METTL14, NUP88, TRUB2, USP39, TEX10, NRF1, METTL1, PTCD3, PSTK, POP4, NUBP2, MRPL17, PPP6C, NUP43, TRMT6, HAUS4, YJU2, OSBP, NAPA, RFT1, ZMAT2, UTP6, DNMT1, PPP4C, MRPL42, MED19, DNM1L, MRPS7, NOM1, PIK3C3, SRD5A3, PSMA5, PCBP2, HTATSF1, NIPBL, POLR2L, SF3B2, SNRNP35, MAT2A, UMPS, GINS1, DDX51, TPI1, RPS12, VMP1, SMARCA5, COX6B1, ZC3H13, DDX21, COG4, PPP1R2, RSL24D1, ANAPC15, MRPL19, RBM17, EFTUD2, RPL15, SEC63, INTS3, SON, CPSF6, CCNH, DARS2, RPS11, TOMM40, XRCC6, TTC1, SNAPC3, MCL1, PDS5A, AFG2A, ATP6V1G1, CLPB, OGT, FUBP1, KIF11, LARS2, CCT3, AHCY, UBAP1, TRAPPC8, PPP2R3C, CEP55, NOP2, ELP6, DHX33, ZZZ3, SNRPD3, GGPS1, MMS19, RTF2, MIMS1, RPP40, CNOT1, NARS1, SEC13, NUP133, TAMM41, CWF19L2, DHX9, SAMD4B, MRPL44, TTK, CREBBP, POLR2B, TFRC, CTU2, UBA1, GET1, MED21, PSMB7, RHOA, TRA2B, MTG1, CLASRP, DARS1, RPL19, U2AF2, DDX20, EIF2B3, SNIP1, OGDH, SDHA, RPS13, UFD1, TFIP11, POLR2A, SACM1L, COASY, SLC35B1, PRORP, PWP1, DGCR8, DDX54, EIF2B1, SNRNP200, CRNKL1, SNU13, TBCD, COQ3, SNRNP27, CEBPZ, VEZT, ZNF574, HELQ, PRPF38A, PSMB3, EXOC4, PPAT, MRPL3, PAICS, OPA1, RRP15, GEMIN4, RPS18, PFAS, GPN2, RTEL1, SRF, FANCC, EXOSC5, ETF1, RPS21, RPS2, WDR77, MCM7, FIS1, RBM39, NCAPD2, IPO9, BIRC5, THOC1, RRN3, AQR, SF3A1, DIS3, PALB2, MALSU1, SDE2, NSUN4, USP36, PDSS1, PRPF6, PPP1R10, RPL37A, NAT10, CWC25, NVL, PGM3, RPL12, SRSF1, RPS9, PTPA, AFG2B, UBE2I, UPF2, SRSF2, DNAAF10, CIAO2B, TUT1, CTCF, MRPL9, TYMS, PNN, GNL2, SPRTN, ATP5F1A, MRPL21, AP2S1, SART3, COX17, MRPL24, DAD1, RAN, MRPL16, SLC25A3, EIF1AD, KDM8, GET4, SNF8, AKIRIN2, TRRAP, BORA, PRPF3, PNPT1, DDB1, BRCA2, SNRPD1, SOD2, UTP20, GAB2, VPS29, WBP4, GBF1, RFC2, VPS51, GUK1, MATR3, MVD, MAU2, POLR2F, ELL, PSMD7, NOP9, PPIL2, RPS6, MNAT1, RAE1, AIFM1, UBE2L3, GLE1, NAA15, FANCM, SRRT, DDOST, ATAD5, GNB1L, THOC5, PCID2, ISCU, RRP1, SEC61A1, TKT, TBCB, RPL38, DONSON, MED27, HAUS5, AURKA, ISG20L2, TICRR, SEPSECS, MRPS18B, CCT2, BECN1, BRF1, COX10, SRCAP, PMVK, PSMD14, SMC6, CHMP6, COPS6, TXN, NCAPG, NCBP2, RPL27A, ATP6AP1, POLR3E, MTREX, VPS33A, FNBP4, URB2, METAP1, WARS2, YY1, INO80, CPSF2, GTF2E1, RPL27, PGS1, COQ4, WDR25, RPUSD4, ZBTB11, NKAP, PNISR, FDX2, TXNL4A, UBA2, RBMX, ERCC3, PGAM1, PPP2R2A, CIAO1, WDR18, RRM1, EIF3D, DDX39B, RPL34, TRIAP1, MFAP1, WDR43, COPE, PMPCB, AARS1, FARSB, IARS1, PTPMT1, HSPA5, RANGAP1, ORC3, SRRM2, TIPRL, EIF2S2, RNASEH2A, SMG5, LETM1, OGA, SRBD1, RPS7, SMG7, PSMD13, TUBGCP6, ATIC, PSMD3, RNF168, RPS4X, EXOSC9, ERAL1, PPP2R1A, RNF40, NSF, CINP, CTDSPL2, UTP15, ORC2, LARS1, BMS1, RPL23A, METTL16, RPL3, FEN1, UBA3, MARCHF5, PSMB6, SCAF11, NLE1, CCT7, WDR75, PTAR1, CDIN1, NUDC, CSE1L, POLR2C, CDIPT, GTF3C1, GTF2H1, YJU2B, SYMPK, NAA25, TRAPPC11, PYROXD1, GABPB1, ATL2, MED1, COX11, ATP6V0B, METTL3, TUBGCP5, RNMT, GFER, UBA52, NOP56, USPL1, SRPRB, NUP107, FLII, RPL37, ARL2, RPL14, GRB2, EIF2B5, STIL, RPS23, RPL10A, EXOSC7, AHCTF1, RCL1, BRD8, NCBP1, FNTB, RARS2, SHMT2, EXOC2, PSMA7, RAD1, INCENP, BANF1, SKA1, FARSA, XAB2, TPR, CSNK1A1, NOP14, FAM50A, RPTOR, WDR4, UQCRC2, ATP5PO, BTAF1, LSM3, PHB1, SMC2, HSPA9, RPAIN, AK2, MRPL23, GAR1, UPF1, MRPL4, CAB39, CHAF1B, POLD2, PPAN, LTO1, PCF11, KNL1, SNRNP48, UTP14A, RPS10, RBM8A, RARS1, HMGCS1, GRPEL1, TRAIP, NOL8, WDR3, ATRIP, PRCC, LENG8, RACGAP1, EEF1A1, CEBPD, BYSL, DCTN3, TRMT5, HARS2, LSG1, CDC40, TNPO3, RBM25, CAPZB, WDR12, ERCC4, DCPS, WEE1, POLD3, GATB, RNPC3, SHQ1, CDK12, BCS1L, ZNF407, EIF3A, SMG1, EIF3I, RPLP2, LSM2, ACTL6A, NBAS, CFAP20, EXOSC2, ABCE1, RPL18A, SUGP1, MED8, MFN2, ATP6V1A, PREB, MRPS25, HMGCR, NAE1, SNRPD2, HSD17B10, CLTC, GPN3, MMS22L, RBM10, CARS1, RPL32, PRPF31, TRIR, GINS2, LAMTOR2, WDR5, EIF3J, EBNA1BP2, GSPT1, NUF2, ELP5, PDSS2, SNRPF, ZC3H18, ZMYND8, RPS14, DKC1, SPAG5, LUC7L3, RPS8, TARS2, POLR2E, CCT6A, DDX46, POLE2, CDC5L, LTV1, NOP58, TARS1, RPL18, PSMD4, MDN1, DDX47, ATP6V1D, NCOA2, CENPM, AATF, MTPAP, POLR3K, MRPS9, BUB1B, RNASEH2B, FTSJ3, SF3A2, EEF2, DDX19A, PDCD11, PPP1CB, GADD45GIP1, COPA, MRPL39, ANAPC4, RFC1, PARS2, ELP1, SUPV3L1, NUP54, XPO5, PAXBP1, CEP85, MRPS18C, BUD13, NPAT, LRPPRC, UTP11, NFS1, MRPL51, FARS2, POLR1F, ZPR1, INTS5, RPL17, BPTF, RNF8, TRNAU1AP, PFDN2, NOL7, KANSL2, NGDN, PSMC3, NUCLEOLIN, ACTR2, KRI1, VMA22, PSMD1, POLR3A, KIN, PRPF8, SRFBP1, PCYT1A, MIPEP, CDT1, MRPS12, RUVBL1, EXOSC3, TBCE, SAE1, CHMP4B, PWP2, ALDOA, HNRNPU, TEFM, CCT5, TSR1, ANAPC11, NOL11, ZFC3H1, SRSF7, FIP1L1, MRPS15, NUP85, MRPL38, BRCA1, MRPS18A, IPPK, EXOC1, TBCA, RBM28, CHTF8, PPP1R15B, MED22, ZNHIT6, ELAC2, ERH, GPN1, SUPT6H, DHX36, CDC16, SLC7A6OS, PPA2, RAD23B, UBTF, LIN54, MRPL34, MBNL1, NUP93, PHF5A, NOL6, KIF18A, LRR1, ARCN1, ILF2, COQ5, PSMD12, TIMELESS, POP7, ARPC4, CSNK2B, COX5B, GTF2H3, BRIX1, CDC123, DCTN4, DDX18, MRPL33, ZNF335, NAA10, MAGOH, HSPE1, GOSR2, ACTR3, INTS4, RPS27A, GRWD1, PSMB5, SDHAF4, CDC45, CFAP298, SSU72, CTPS1, ATP1A1, NAA30, PLK4, WDR70, PSMG4, PLK1, KAT7, NOL12, HAUS2, MRPL12, KPNA4, MRPL10, RBX1, NOP53, DCTN2, EIF4G1, DDX52, DYNC1H1, VPS52, RPL5, CCT8, CDC73, RPLP0, PMPCA, RPS16, ADSS2, RPL7L1, YME1L1, AMD1, NUP188, TRMT61A, HAUS3, RPS29, KANSL1, CDC6, DIDO1, RABGGTB, CYCS, CHEK1, PRIM1, RPL31, STRAP, FH, BUD31, CCNA2, CLSPN, SMNDC1, NOP16, TOMM70, SUGT1, DUT, RNGTT, SAMM50, SDHB, DLD, CLP1, CAD, ECT2, SMARCB1, PAM16, UROD, MTOR, CCDC86, RINT1, CSTF3, ICE1, TFB2M, USP37, ATP5F1B, RPLP1, MRPS27, TANGO6, KARS1, COX15, WDR36, RPRD1B, RMP64, THOC7, MCRS1, RBM14, IPO7, EEFSEC, POLR1G, PET117, NMNAT1, PPIE, RPP14, AFG3L2, GFM1, POLR2D, RPS15A, DHDDS, TRAPPC4, TAF6L, PRPF39, NUP155, PMF1, DNAJA3, CPSF3, HNRNPK, NSA2, GTF2F2, NUP98, PSMB4, RRP12, ALYREF, GPKOW, PRELID3B, PPRC1, INTS7, NARS2, TTI1, MRPS16, GEMIN5, NPLOC4, HINFP, TRMT10C, MRPL52, PRPF19, CDK1, CCAR1, TOP1, MCM2, USP5, RPN1, HJURP, PSMD2, NUP214, CCDC59, GEMIN2, MYBL2, UQCRFS1, GART, LIAS, BUB3, NOB1, COA5, REV3L, MTERF4, YKT6, VMA12, PRMT1, GON4L, PABPN1, PPA1, EMC7, HARS1, DTL, NOC4L, DHFR, SARNP, DPH5, WDR74, EIF5A, PSMA2, TACC3, WNK1, HSPD1, KANSL3, VPS72, YAE1, MCM3, POLR1C, TADA1, XRCC3, EIF4A1, NAF1, RFC5, RAD51, CDK9, U2AF1, RPL23, TPX2, ALG11, RPL6, ZC3H4, BCL2, TUBD1, POLR1A, ADSL, STRIP1, RPS25, ATR, HNRNPL, POLA2, PSMC5, GNL3, TRPM7, DOHH, IWS1, MDC1, RPS3A, RPN2, SPC24, COX7C, PES1, GTF2B, RPL7A, VCP, EEF1G, SRSF10, RPL11, CEP192, MCM6, WDR33, SMARCE1, UQCRC1, DDX23, DAP3, TP53RK, DLST, DHX15, MICOS10, RUVBL2, UBE4B, ALG14, COPG1, EXOSC8, ALG2, ECD, MCM5, SCD, RBBP6, PAFAH1B1, SYF2, SMG6, DNTTIP2, ESS2, INTS13, ACIN1, RAD17, CCDC47, YARS2, MRPS24, YRDC, UBE2M, DCTN1, FDXR, DIMT1, RBBP5, EIF5B, RANBP3, MRPS5, EZH2, TRAPPC1, SCO1, SAP30BP, SFPQ, EMC3, PAPOLG, YTHDC1, HSD17B12, HSPA14, ORC1, NMD3, TUFM, CTNNBL1, RPL35, RPA1, GINS3, NUP160, YARS1, LIN9, GAPDH, IMPDH2, MED12, MRPL37, ENO1, RIOK2, FAU, NHP2, PSMD6, NAA50, NELFB, HAUS8, MASTL, TAF8, RAD51B, RFC3, TOMM20, HEATR1, NSMCE1, MRPL48, RNF4, RPS19, SYS1, LSM11, KRR1, CEP57, EXOSC1, NRDE2, RTTN, SART1, POLR3C, DTYMK, PAK1IP1, TAF6, RPS15, DDX27, RRP9, SOD1, NDUFAB1, PSMB1, ACTR8, POLR2I, XRN2, MRPL11, PSMB2, ARMC7, CHORDC1, GTF3A, AAMP, CCT4, CKAP5, E4F1, EIF1, CHMP2A, SPC25, NOL9, DCTN5, CIAO3, RPSA, WDR55, WARS1, IPO11, IMP4, RPL29, CHAF1A, PDCD2, MRPL45, NUDCD3, TSR2, ACO2, RBM19, SMC4, TIMM23, DDX10, IMMT, RBPJ, SRRM1, SRSF3, SNRPA, SF1, PCNA, FAF2, ZNF622, TOP2A, SEH1L, NOL10, TMED2, MED17, EIF4G2, SUPT5H, PRC1, ATP6V1F, ISCA1, PDCL, NSMCE4A, RIOK1, PFDN6, USP10, SDHD, TOP3A, PSMC4, NUDT21, EIF2S1, EED, DDX56, WDR46, PSMD11, RAD51C, NIP7, HNRNPC, EIF6, PGD, GTF3C4, DCP2, TAF1C, TIMM44, NUBP1, RFC4, DDX6, FBXO5, TSEN54, TUBA1B, RPS3, TUBB, PSMG1, SF3B3, OSGEP, HEMK2, SMC5, DNM2, COPS3, PRELID1, CDC20, TMX2, POLE, SNRPE, RACK1, SMC1A, POLG2, CSTF1, SMC3, ABT1, COPZ1, RPL9, DPY30

Column: elife-29702-supp2.xlsx-Fig_7A-Nonsurvival_genes
Caption: et al., 2015; Wang et al., 2015 (Figure 4B and Figure 4—figure supplement 1B) (**Supplementary file 2**)  Gene lists used in this work
Genes (417): LRRC26, ELAVL1, EVA1C, ATP4B, RPS4Y2, CD70, SH3BGRL, CCDC15, CDY1, BPY2C, VAX2, SETDB1, ZNF709, BDNF, CASP7, POU4F3, NECAP2, ZNF670, HMSD, RBBP9, BSPH1, CNDP2, CARD18, IL33, CDY2A, CAVIN4, TRMT2B, CYP4F3, NETO1, TMX1, SRD5A1, ZNF468, UTY, CLEC2D, BMAL1, CCDC150, SCML1, H3C12, KLRF1, USP28, MOGAT1, DEFB113, IFI27, CACNB2, ATF7IP, CD93, RAB38, EHHADH, ASB3, CNGA2, ZNF695, NME8, CD300C, ORMDL1, TAS2R40, IL15, CASP4, C2CD5, NPRL2, TCF20, EPB41, PIH1D2, WBP2NL, CCNY, PLAAT1, LRAT, HIF1A, CNOT8, KCNA7, GALNT11, KRTAP25-1, GALR1, KRT38, TRIB2, ENTPD3, NDST4, KRTAP1-1, ZNF649, PARD6B, PCDH18, MID1IP1, PFN3, APPBP2, ACRV1, CCNJL, DCX, DEFB114, BPY2B, SMCO3, SPTY2D1, CMC4, KLK8, ZNF626, STEAP1, NAP1L3, PLD5, C12orf71, MLANA, VWA5A, CCDC126, PCSK1N, ZNF853, FOXO3, MFAP3L, VWC2L, GATM, NRN1, UBE2F, POU2AF1, TEAD4, PPM1A, SPRR3, SPINK14, GLYR1, FATE1, AGAP1, C5orf52, SSR3, SLC26A1, KLRD1, ZNF846, ZNF562, ALPG, SPANXN5, CLBA1, CXCL10, ZNF669, SMKR1, CCDC152, ATP11C, PPP1R17, DHX32, PANK4, PHEX, ALDH5A1, WFDC9, CYB5R2, IL12RB2, FGD6, KCNK10, PLA2G2E, KLRF2, CCDC172, TASOR, MLLT11, SUMO4, TMEM207, C11orf21, DDIT4, ZNF611, FFAR4, ANKEF1, SPEG, F8, TNFSF10, CMBL, PACRG, R3HCC1L, GIMAP6, JKAMP, ZNF177, TAPBPL, ERVV-2, LDOC1, GRM6, ADCYAP1, CSN3, CCL8, GSTM1, MPHOSPH8, C9orf153, CDK5, RBP7, DYNAP, TMEM45B, RGS5, GPM6B, ANKRD28, CALCA, SYNJ2BP, SPATA4, PLEKHA8, MARK2, ASB7, SIGLEC14, PCDHGA3, BCL11A, SP100, BIK, NOS1AP, ESX1, MCTP2, TMEM178B, AKT3, H1-4, ENTPD1, S100G, CFH, C11orf71, KRTAP22-2, MORC2, CCDC90B, FADD, CDY1B, VGLL4, DNASE1L2, IRAK1BP1, ANKRD45, CRYGS, SESN2, SCML2, SRY, CDK8, WNT7B, TNFRSF18, ZNF540, CASP8, CFAP95, CYP2C9, PREP, SZT2, KCNMB4, ZNF267, SPINK9, DNAJC15, UGT2B7, ZNF420, MFAP5, SP140, CHEK2, PXDC1, PEX5L, CASP3, SLC39A2, ABCB5, GSTT1, SEMA6D, WT1, PSG2, CHAT, CNIH3, TSC2, GLT8D2, RIMKLA, BTN2A2, IDUA, ZNF845, ZBED11, KBTBD3, KHDRBS1, MAGEB18, TRIM62, SOX1, RBMY1D, MEST, FXYD4, NRGN, CNPY1, NT5C2, DDIT4L, RD3L, RAB3D, LCORL, SPACA1, H2BC1, CXCL13, ZBP1, HP, AMELY, COBL, ZMYND12, TBC1D7, KRTAP22-1, PCDH11X, KICS2, URAD, EIF1AY, NR2C1, TMSB4Y, FN3K, BPY2, PAFAH1B2, HPR, DISP1, CACNA2D3, CNIH1, KCNMB1, ATAD3B, ZFP42, TSBP1, NFATC1, GULP1, CACYBP, GYG2, PLS3, GPR174, GPC3, STK33, UGT2B17, SERPINB8, F9, B9D1, VRK2, GUCA2B, STARD3NL, TSPY2, RGS21, TMX3, DEPDC5, HSD17B11, CLEC4M, SULT1A2, C7orf57, LRRN1, ZNF154, NXPH1, ZNF19, KLK15, TIAM1, ZNF354B, ZNF793, ARHGAP28, SPHKAP, RBM24, SUSD2, PATE1, HFE, SDK1, UPK3A, ARTN, C1QL4, AKR7A2, H1-2, RMC1, GABRA6, ZNF662, SMIM17, ZNF836, DTNBP1, SSR1, KRTAP19-4, C1QL1, ETV3L, RAB9A, LSMEM1, TLR2, DEFB126, ANKAR, ALDH3A2, ASZ1, MC2R, NLGN4Y, HMGN4, PCDH11Y, SPINK13, ACSL3, TAFA5, ZNF559-ZNF177, QPCT, NPS, CYP51A1, TMEM47, FGF13, GNAS, TNMD, OPCML, SNX3, ATOX1, C18orf63, ZNF280C, TECTB, CSTL1, CCL20, CCBE1, KRTAP11-1, GPC1, SPRR1B, SCN4B, STRC, TAFA3, ZNF600, TMEM237, CDK17, RTP4, PTPN2, ARHGAP36, RBMY1E, TSC1, GRTP1, PCDHB13, ZNF385D, FOSL1, ASB5, CDY2B, IFIT5, SERGEF, ITM2C, PAX1, GAS2L3, IL13RA2, ZNF26, ZNF808, PIKFYVE, SLC7A1, ZNF679, ZNF547, C4orf51, PRF1, ZNF765, MEGF10, ZNF280D, C12orf42, JAGN1, SCGB1D4, DEPDC1, TBXT, DTWD1

Column: elife-29702-supp2.xlsx-Fig_7A-Survival_Genes
Caption: et al., 2015; Wang et al., 2015 (Figure 4B and Figure 4—figure supplement 1B) (**Supplementary file 2**)  Gene lists used in this work
Genes (1838): COPS4, MCM2, CARS1, KDSR, YTHDC1, TSR2, WDR1, UBE2M, RPL30, UNC45A, BECN1, ERCC3, GOSR2, CAPZB, ELL, MED22, RPS29, VPS13D, WDR46, DDX42, RPS3, LCMT1, PCID2, GNL3, THOC7, CHAMP1, EIF3C, TMX2, FAU, TOMM20, KMT2A, COPB2, TTK, CAB39, SIAH1, PSMD4, RAD51D, VPS29, RPL12, CHMP6, CCNT1, DDX1, NOC4L, RBM19, LUC7L2, SNRPE, SMARCB1, UTP25, GRWD1, CTU2, EP300, RRM1, DPH6, MDN1, RNMT, GBF1, DTYMK, MRPL48, INTS1, TYMS, F8A3, MCM5, PPP2R3C, RAN, ATP6V1G1, MNAT1, COG4, OTUD5, SLC25A32, SNRNP48, GNL3L, EIF3G, RPS3A, ZSWIM8, TEDC1, SMG9, MCM3, ZMAT2, RPL15, CHCHD1, ZWINT, PARS2, RPL31, MRPL4, IL9R, UTP3, MCMBP, GON4L, MIX23, EIF2B3, TOP3A, PSMA5, BAG6, MED12, RANBP1, XPO5, ANKRD11, TRA2B, NAPA, PCM1, RPN1, GAK, REV3L, CHKA, STAG3, TLE3, FOXRED1, ZNF407, ATP1A1, TAF8, HUWE1, POLR2E, TIMM29, H2BC21, ERAL1, RPS8, SFPQ, TRIP4, KDM8, DARS2, DNAJC17, DCP2, TRIM73, ANKDD1A, SPATA31A5, FLII, NUDCD3, MICOS10, NOC2L, TP53TG3C, UBA52, F8A2, CEP57, PCBP2, CASC3, INCENP, MRPS9, TADA3, MRPL23, SPTSSA, XPO1, TGS1, KAT5, PMPCB, NAA15, TUBGCP2, DONSON, RPL23, RTCB, RBM14-RBM4, SLTM, KLF16, EMC3, SMG5, OGDH, CDK13, SYVN1, EMC1, KPNB1, HSPA9, TTC27, RRP12, GFM2, SNRNP27, SIN3A, DDI2, ATR, CDK1, COG8, TRNAU1AP, RPS16, CTNNBL1, LIPT1, SMC2, DDX19A, OPA1, CHORDC1, HSD17B10, CDK9, RPL35A, NSMCE2, DTL, QRSL1, CWC25, TCP1, ACTR3, RPL7L1, CCT7, KAT2A, TPR, SAMD4B, ZNHIT2, TRAPPC9, CUL3, FANCF, PSMB3, AFG3L2, CENPE, PPP2CA, PPP1R15B, SEH1L, MTIF2, POLR2J2, TMEM147, EPG5, HMGCS1, ERLIN2, IBA57, NAT10, TADA1, GCLC, ATP6V0C, CCAR2, RPAP2, NLE1, EIF5A, NAE1, BANF1, USP14, WDR74, MCM4, CDC45, ATP5F1B, GINS3, HMGXB3, SSU72, MRPL53, CREB3, POLR2B, NAA10, ETF1, ESPL1, ACBD4, LDB1, KNTC1, MDC1, SMARCE1, ANAPC5, WDR4, DYNC1H1, TTI2, SMC6, RPS11, MED24, UPF2, INTS13, EIF5B, GPN1, HAPSTR1, RPL37, PSMD1, ETV6, RUVBL2, IPPK, NUBP2, MARS2, BMS1, TRIM28, NAA25, RAMAC, LIN54, RPAP1, POLR3D, TUBG1, AAMP, RBM8A, SEC13, EIF4G1, POP4, NEDD8, DNMT1, YJU2, CCT5, NAA50, MMS22L, SRSF3, RBM28, ACTL6A, TSFM, CCT6A, GNL2, RAD54B, ATP6V1A, PPA2, PSMA1, AURKA, TSR1, LIG1, PRORP, SMG8, VMA22, USP39, URB2, ACTR8, EIF1, FDPS, DSCC1, DDX39B, TXNL4A, MRPS18B, ZMYND8, TRAPPC11, TTC1, PDSS2, ZBED2, RRM2, RPL6, MTG1, SUDS3, USP37, CSTF1, PLK1, CCT4, TADA2B, FLCN, COX10, CALR, PEX5, TP53RK, MRPS12, RPS2, BTAF1, PABPN1, CEP85, AP2S1, TBCE, WDR33, POLR1E, MRPL10, PPP1R2, ASH2L, RPL10A, DIAPH1, HEMK2, CNTROB, PITRM1, PDS5A, NUS1, XYLT2, PPAN-P2RY11, PPCS, EIF4A3, ITPK1, USP8, TAF15, GPKOW, UTP6, RBM17, UTP20, MRPL14, NDOR1, RAE1, FBXO5, NRDE2, MRPS6, CT45A2, TRAPPC1, CEBPZ, TSEN34, IREB2, CEBPA, SKIC3, BIRC2, PAK1IP1, GTF2H2C, IWS1, WDR18, KANSL1, HNRNPH3, VPS28, YAE1, NOL7, RPL23A, GABPB1, RNF40, ACAD9, WDR77, RPLP2, SCAP, BRD1, PSMB6, DIS3, RPL34, MED21, PNPT1, TBCA, ING5, RAB34, NUF2, MED11, PSMB7, SF3B2, APEX2, SNRPD1, MIOS, EEF1A1, CFAP298, XRCC5, MRPS5, THOC3, POP7, TXN2, FNTB, RPL9, RRP1, RPS19, PELO, BRD8, RGPD5, GART, HYOU1, POLG, SLC31A1, UQCRC1, GTF2E1, MRPL9, SUPT20H, ZC3H3, UBL5, ATP5PO, SMC1A, BIRC5, CHD1, COX20, CDT1, RPL18, PGK1, STRIP1, CENPA, PSMD14, TFB2M, WDR3, FBXW7, NBAS, IMPDH2, NOL9, WDR7, VPS25, TONSL, WDR62, MRPL45, ATP6V1D, B3GNT2, CENPW, UBAP1, VPS18, POLR2J3, MRPL15, HAUS3, GTF2H1, RPGRIP1, SYMPK, TOP1, PANK3, PAXBP1, VARS2, GAR1, GRPEL1, EED, SART3, GTF2H2, TIMM13, COQ6, NFATC2IP, POLR2H, CRNKL1, DDX49, MAF1, SUPV3L1, PAM16, TXN, CLSPN, OXSM, VPS45, PSMB2, RUVBL1, MCRS1, PPIP5K2, FANCC, RACGAP1, EIF3CL, DDX6, POP1, POLR3A, ESS2, SKA1, AMHR2, RAB6C, PSMA7, PSMA6, WARS2, UBA3, COX5B, SRSF1, BUB1B, CCT3, UTP23, C19orf53, VCP, RTEL1, PSMD6, SSBP4, CPSF2, POLR1H, TRMT5, SOD2, GTF3C3, LAMTOR4, TFPT, TRAPPC8, NCOA2, RSL24D1, RPL37A, NDUFAB1, MASTL, PCNA, MRPL17, TPT1, DDOST, MAK16, PSMC3, EXTL1, DBR1, UPF1, NDUFAF8, RARA, EIF2S1, ARPC4, KRAS, FARSA, MATR3, RPRD1B, GTPBP4, MRPL44, CPSF1, TRAPPC5, BUD13, MCM3AP, OSBP, VMA12, MRPS34, MRPL39, HNRNPU, NDUFAF1, CCNA2, MRPS22, RHOA, TUFM, PRKRIP1, PDXK, RPS17, ZFP91, KDM4A, PES1, KNL1, PRC1, PRPF31, ATP6AP1, SKIC8, EIF4G2, MBTPS1, RPP30, MRPS2, DDX39A, RNPC3, TRIM74, SF1, RFC1, DNAJA3, NUP88, PDCD2, MRPL20, ZAR1L, SPOUT1, PTCD1, EEF2, EFTUD2, ABL1, KMT2D, GFI1, DNM2, CLEC18C, EXOC1, ZBTB35, DHX16, TACC3, RPL36AL, HSPA5, PTPMT1, MYBL2, SKA3, SNRPD3, RAD9A, TBCD, SLC28A1, RPL19, STRAP, COX11, TOMM22, UTP14A, MTOR, DDX46, SF3B4, SERF1A, TUT1, MPI, PSMG4, HARS2, ROMO1, TAF1C, ACO2, VPS52, CHAF1A, MAD2L2, MRPS18C, POLR2C, CENPI, SSRP1, SRP54, COPB1, MRPL43, RNF31, PPP6C, HNRNPC, CDIPT, CIAO3, PNN, IPO11, LIN9, ZZZ3, ANAPC4, SPRTN, RIOK2, HROB, MALSU1, NGDN, ORC3, NPIPB5, MRPS18A, GFM1, CHAF1B, CSNK1A1, RPL4, SPTLC1, OGA, MTHFD2, FPGS, RFC5, PNISR, TRMT6, ZNHIT6, RBBP8, RPS14, DCTN3, RPL18A, U2AF1, THG1L, SMARCD2, EIF2B5, VPS51, GTF3A, DHX38, EMC7, PPP2R1A, CAND1, EXOSC7, SDHB, DHX15, HSF1, EIF6, ISG20L2, CHD7, WTAP, SPC25, STIL, METTL1, SPEN, RPTOR, DDX47, EMC6, AARS1, LTV1, HAP1, SNAPC4, POLR3C, NSF, EIF3F, ATRIP, POU2F1, NCOR2, PSME3, THOC2, SEPHS2, BYSL, LRPPRC, POLR1A, GGPS1, RTF2, PREB, TMEM209, GAB2, LSM12, PRPF19, SNRNP25, XRCC3, BCL2, PSMA3, WARS1, RPA1, GFER, GOLGA8O, SNAPC1, SUPT6H, CCDC47, FKBPL, DDX28, HGS, DPH5, SCAF11, MRPS24, ALAS1, SULT1A4, ELP5, SUGP1, SMG1, PSTK, RARS1, PRPF39, ISCU, MRPL24, PPIL2, TRMT10C, UBTF, SYF2, POLR3E, LAS1L, H2AX, THOC5, PRR13, MBNL1, POLR1G, DLD, PCBP1, MRPL42, ZNF335, E2F3, PTAR1, BRCA2, ELP1, HEXIM1, PMF1, BUD23, ADSS2, LIPT2, NARS1, RABGGTA, CHMP1B, PDSS1, SMARCA4, PHB1, ELP2, ZBTB11, POLR1F, RFC3, INTS7, MRPS25, ALG2, TUBB, SCAF1, ELP3, NRF1, CSTF3, CTDSPL2, TRIAP1, KIF18A, GEMIN2, MAT2A, PRIM1, SNAPC5, VPS72, COPS3, TP53TG3B, NDUFS2, RBPJ, RHEB, DKC1, ENO1, SLC20A1, NUP214, GATA2, MRPL12, NR2C2AP, PRPF3, ALYREF, DDB1, PAPOLG, TBL3, EIF5AL1, NSUN4, GPS1, UTP15, BPTF, GEMIN5, PRPF4, CSE1L, CIAO2A, SRPRB, EXOSC6, INO80E, ARID1A, GPN2, EIF3B, DHFR, MED27, PFN1, RPL35, RPL11, AGO2, KCMF1, PDCL, RPL14, NOL8, NDUFB10, MRPL3, SNRNP35, UBE2S, SAMSN1, SNRPA, SARS2, SPANXA2, PFDN6, SF3B3, ARIH1, RRP7A, PALB2, CDK12, CDC73, HSD17B12, WDR5, RNF113A, SUPT7L, PEX12, GUK1, UBE2L3, RABGGTB, ACIN1, ECT2, SLC25A3, CDC6, WASHC5, FEN1, MIS18BP1, H3C13, SRSF2, WDR25, SMARCC1, LIAS, MRPS27, ANAPC2, FH, CAD, NDUFA11, GPI, ORC2, GLRX5, ATP5F1D, SEC16A, LAMTOR2, MED17, PPP1CB, MRPL52, SMC4, NUP133, GET3, LSM11, XAB2, COA5, H2AC14, PSMD13, COX6B1, MECR, POLR2F, SAMM50, INTS11, RBBP6, NOP56, EEFSEC, RPLP0, ARL2, SRBD1, IMP3, RPL13A, DNM1L, CEP192, MYH9, ECD, PWP2, INTS8, WDR12, PPIE, CBFB, DHX36, ATP5MF-PTCD1, ACTB, COASY, DDX41, THOC1, EIF2S2, FARSB, GTF3C2, IL16, CIP2A, COX15, SOS1, ZC3H18, REXO2, COPZ1, SF3A3, SUGT1, MRPL41, GINS1, EXTL3, XAGE1A, MORF4L1, IARS2, DHX8, NDUFAF7, EIF2B4, ATPAF2, PISD, RAF1, WDR24, POLR2I, MAGED4B, RANGAP1, IDH3A, TNPO3, RANBP3, PSMG1, PPP6R3, SPTLC2, WDR43, MED8, RFK, PSMB4, RPSA, MCL1, CCDC86, TIPRL, POLR2A, KTI12, POLE2, EXOSC5, LRR1, FBXW11, RFWD3, TIMELESS, FAF2, YLPM1, RBM5, RGPD6, HEATR1, CDIN1, MTG2, NMD3, DDX56, GTF2H4, UROD, FTSJ3, WDR70, H2BC18, CDK2, NDC80, PPCDC, PIK3C3, NXF1, FIP1L1, GET1, BRCA1, TPX2, CBLL1, SLC5A3, POLA1, PSMG3, CENATAC, SURF1, NOM1, RPL13, NUDT21, EXOSC4, ALG11, MGAT1, GET4, GLMN, CSNK1G1, SDHAF1, GOLGA6L9, RPA3, MRPS35, TARS1, FARS2, NDUFAF3, NUP98, MMS19, RFT1, PGAM1, ATP2A2, RPL3, SDHD, H2AC13, LSM2, HMGCR, WDR75, FANCM, WBP4, OAZ1, POLR1B, YBEY, TRMT1, PPA1, DCAF15, RPL10, ORC1, PPP1CA, MTO1, NCAPG, BICD2, STAT5B, RBM10, MMGT1, C1QBP, HSPE1, EXOSC10, DROSHA, AHCTF1, COX4I1, CHD8, ACTG2, PPP2R2A, NHP2, DYNC1LI1, EXOSC3, HECTD1, HMGB1, XAGE1B, NRBP2, RPS13, SMU1, COQ2, PMPCA, USPL1, METTL17, DPAGT1, SMN1, IKZF2, YJU2B, HAUS2, ATL2, TUBA1B, AK6, RPL36, SMC3, UBA2, EBNA1BP2, GSS, UBA1, SAE1, ACTR5, CITED2, RNASEH2C, DDX10, PI4KB, POLD2, SRRT, MTFMT, CDC5L, XRCC6, UQCRC2, CLK3, UBL7, RPS4X, CLTC, CPSF6, TRMT61A, CDAN1, PRELID1, ILF2, RPL29, TUBGCP6, MED19, CTPS1, CYB5B, RPL26, EARS2, MRPL46, ZFP36, MAN2C1, HSCB, ERCC2, METAP1, EIF1AD, SART1, ZNF574, SMNDC1, PCYT1A, ATAD5, NVL, UMPS, PGS1, LETM1, ISCA2, ALDH18A1, BORA, DCTN4, MOGS, RPS15, RCC1, H2AC18, YRDC, CARS2, SPAG5, WDR83, NUP188, CLPB, PSMD3, SRD5A3, LIG3, GCSH, GTF3C1, PGD, MAGED4, TBC1D3B, DNAAF10, NUP107, CENPC, APRT, GIGYF2, CDC23, GRB2, NPAT, RPL24, CLP1, NARS2, MRPS26, NUP155, DPH1, EIF3J, NOL12, SLC38A5, CREBBP, RAD1, VMP1, RPS28, NUP160, DNAJA4, NCAPD2, SREBF1, PELP1, EXOSC1, PDCD7, WEE1, AATF, ATP6V1B2, YKT6, COQ3, RPL38, RPS9, EIF2B1, DHDDS, NKAP, CMIP, UBE2I, STAC2, PPRC1, BRD9, TIMM44, ZNF622, RBX1, TICRR, TRMT112, PRMT1, NOL11, MRPL37, AURKB, USP10, HELQ, VPS16, GMPPB, SIK2, GTF2B, TBCC, RBM39, IRF2BP1, MTHFD1L, NUFIP2, POLR2J, PFAS, EXOSC2, TIMMDC1, COPA, NCBP2, VMA21, DCTN2, PRPF38B, MRPL33, CCAR1, SLC35B1, INO80, GAPDH, COMMD5, PEX10, SERF1B, SUPT5H, RPL7, IRF2BP2, POLA2, KRTAP10-9, ADRM1, SPOP, INTS15, DEXI, DPH3, NAF1, COQ5, NCAPH, COX7C, CHTF8, MVK, COX17, RPUSD4, NDUFV1, ENY2, HSPA14, ERH, SEC61A1, RPL32, TIMM10, IARS1, DARS1, POLR2G, UBE2K, DHODH, RNF214, HAUS5, SF3B5, TELO2, PKM, PPP4C, SARNP, HDAC3, RNF8, POLG2, RPL27, STOML2, ANAPC15, MTHFD1, CHD5, MTCH2, HUS1, EIF3L, TRUB2, FAM50A, TRPM7, SAP30BP, NCBP1, TTI1, LENG8, DNTTIP2, RAD51C, RPS12, RNF4, U2AF2, CCDC33, CHD4, RAD21, SLC7A11, GLE1, EXOC4, WDHD1, GTF3C4, PEX14, KARS1, H4C14, DIDO1, SELENOI, TRIR, SF3A1, ADSL, ELP6, RPS5, AIRIM, TYRO3, CYC1, NSMCE1, CENPM, EIF2B2, DUT, CNOT1, MFAP1, BRF2, NUP93, PFDN2, MRPL38, PUF60, UFD1, RPP14, TIMM23, MIMS1, UQCRB, AFG2B, BLTP2, H2AB3, TENT4B, POLR3H, NIPBL, DGCR8, TPI1, NOSIP, RCL1, INTS5, PSMD2, WDR55, SNAPC2, HAUS8, ADAT3, SMC5, CPSF4, EIF3D, THAP11, PPP1CC, DLST, MYC, RPL17, RINT1, TFIP11, WDR36, NOP2, INTS9, PHB2, SS18L2, RNF168, SNRNP200, SULT1A3, PRPF6, COG3, IPO13, RARS2, ZFP36L2, PRKAA1, PWP1, USP36, MYBBP1A, SNIP1, LMAN1L, ALDOA, NDUFA2, GNB1L, DAXX, SPANXA1, STN1, NPLOC4, PSMD11, KANSL2, CTC1, ETAA1, BUD31, CCT2, GTF2H3, MRPL19, RNASEH2A, TP53I13, RAD23B, MED15, SF3A2, GMPS, CYCS, MRPS14, LARS1, ERCC4, DDX21, NMNAT1, DOLPP1, LUC7L3, TBCB, PI4KA, MOCS3, EXOC2, COPG1, RIOK1, DAP3, RPS7, ATG9A, TSEN54, TRAPPC4, ZNF830, TEFM, FANCI, KIF15, ACLY, TP53TG3, RBMX, PDE1B, BUB3, HYPK, NUP43, TBC1D3F, SRRM1, WHAMM, GPN3, NDUFB8, SRM, PAFAH1B1, HK2, IMP4, PSMD7, SBNO1, NSA2, NOP58, PSMC4, FUBP1, NUDT4, DDX51, RBM25, SNRPF, PSMB5, USP5, LOXL1, POLR2L, CPSF3, MRPL28, RBM18, NADK, PAF1, ARHGAP1, DIMT1, SDAD1, METTL3, SPC24, ATP6V1C1, LRWD1, RPP40, YARS1, C8orf33, DCPS, KIF11, ERG, CTCF, RAD51B, SPAG7, PGM3, AKIRIN2, PPP1R10, AMD1, ZFP36L1, POLR3K, SPIDR, RPL7A, RPAIN, GEMIN4, CCDC59, RPS23, LSM3, DCTN1, PSMC2, PPIB, NUBP1, TRAF2, RPS15A, ATP6V0B, TEDC2, PGGT1B, UBE4B, CDC50A, MICOS13, RNASEH2B, SACM1L, NDUFB6, IPO7, KANSL3, MRPL21, TUBB8, LMO2, DDX20, KRTAP4-8, SMG7, DHX9, NUP62, H2AC21, LSM7, MED20, TOP1MT, ZEB2, ATIC, TAF6, RPS27A, IMMT, NDUFA13, ISCA1, TAF5L, CKAP5, GTPBP8, MRPS15, TP53TG3D, PPAN, RPS10, TUBD1, SHARPIN, TKT, UQCRH, TRIP13, STRN, SNUPN, MED30, ORC6, FANCA, RABIF, MAU2, CIAO2B, ARMC7, LIMS3, SRCAP, HJURP, TBC1D3, SCYL1, TANGO6, MTPAP, LARS2, ZC3H4, PRPF8, THAP4, CDC40, SRSF7, GADD45GIP1, PPP1R35, HARS1, MRPS21, AFG2A, RPL8, HSPD1, PABIR1, NFS1, H3C15, ACTR1A, ZNG1E, MRPS16, SON, NELFCD, RPP21, PRMT5, UQCRFS1, QRICH1, H2AB2, SMN2, MTREX, TAMM41, RUMY4, HNRNPL, CHEK1, KPNA2, FCGR1A, HAUS4, RFC4, PPAT, COQ4, SNRPD2, POTEH, MRPL51, ALG14, EEF1G, CEBPD, CFL1, PEX3, SMARCAL1, EIF3A, SLC25A1, RPS21, XRN2, RUNX1, MRPL35, WASHC4, VPS33A, NAA30, FDXR, CIAO1, YY1, POLE, ZFC3H1, NAA35, DOLK, MRPL16, BRPF1, MCM9, NIP7, AIFM1, SLC3A2, DAD1, TAF6L, EZH2, TBC1D3G, KRI1, MCM6, CDC123, SNAPC3, STK11, RPL27A, CMTR1, DDX18, GTF2F2, NOP14, RBBP5, TNIP1, RRP15, MRPS7, ATF4, CINP, AHCY, NAMPT, SDE2, PNKP, PSMB1, NELFB, RBM14, ATP5F1A, IPO9, NUCLEOLIN, DDX23, ZC3H13, UBR4, VPS4A, AASDHPPT, RAD51, GALE, KIF23, RPS6, HAUS1, TCEA1, POLD3, DHX33, FIS1, NOL6, CSNK2B, OSGEP, BCS1L, HTATSF1, PSMC5, NUP54, CCT8, SETD1A, MRPS11, PAICS, CDC16, KIF20A, SHMT2, DDX27, TBC1D3C, BCR, GOLGA6L1, TMED2, LSG1, MFN2, AGPS, CWF19L2, PYROXD1, MIPEP, SCD, UQCC2, PKMYT1, TAF10, PRPF38A, ATP6V1F, SOD1, EGLN2, CDX2, DNAJC9, ZCCHC14, INTS3, CHMP2A, VEZT, VARS1, E4F1, VCPIP1, NSMCE4A, RRAGA, GINS2, TERF2, TSEN2, MSTO1, NCLN, FASN, DHX30, RPLP1, TSPAN31, PEX7, SEPSECS, RTTN, GSPT1, EXOSC8, MVD, THAP1, AURKAIP1, ELAC2, NOP16, PMVK, H3C14, POLR2D, KIN, MEPCE, CDC20, ABHD11, NOL10, SCO1, NOB1, AK2, SRRM2, PLK4, ARCN1, MYB, CYP11A1, SRF, ACTR2, TEX10, RPL5, HINFP, TIGD3, TUBGCP5, SRFBP1, OGT, COMMD4, RRP9, MRPL34, H4C15, CPSF7, PHF5A, KRR1, MED1, RRN3, DPY30, YARS2, COPS6, ZMIZ1, TUBE1, NOP9, WIPI2, BRF1, DCTN5, DDX24, FASTKD5, DNLZ, MPHOSPH10, DDX54, SYS1, F8A1, INTS4, PSMD12, POLR1C, RAD17, RPS25, SUV39H1, DDX52, CRLS1, SAP18, SCO2, SMARCA5, ZBTB45, PTCD3, CLPX, WNK1, YME1L1, ANKRD52, TARS2, TRAIP, ABCE1, NUDC, EIF3I, PSMA2, SNF8, H2AC19, HNRNPK, CEP55, NUP85, PET117, EXOSC9, SHQ1, CCNH, NSL1, SLC7A6OS, TOP2A, PRCC, HMBS, COPE, SEC63, COPS5, MAD2L1BP, PCF11, PRMT2IP, MRPL11, ALAD, LTO1, METTL16, SRSF10, ANAPC11, POT1, VIRMA, MTRF1L, DOHH, KAT7, TOMM40, KPNA4, ABT1, CHMP4B, GFPT1, MAGOH, EIF4A1, PDCD11, SLC6A17, RCOR1, NOP53, FNBP4, PDE4DIP, RPS18, RFC2, RPN2, PTPN23, MCM7, AQR, TRRAP, CLASRP, TFRC, SMG6, GID8, SUZ12, SPI1, SDHA, BRIX1, METTL14, RRS1, RNGTT, TSLIG1

Column: elife-29702-supp1.xlsx-1-Gene
Caption: it was derived from. Only RNAs that were detected by both methods were considered (**Supplementary file 1**)  Results of the RNA-Seq analysis used to generate Figure 4B
Genes (102): DNAJC5, BAZ1B, RDX, GNS, TCEA1, TXLNG, ARPP19, EID1, FSTL1, HOOK1, ZNF322, SLC39A9, AAMP, NUCKS1, SPCS3, USP37, SS18, H4C2, CDK4, H1-3, KCTD20, ZC3HAV1, GTF3C3, FNDC3A, PFN2, PSMD10, ZYG11B, PCNP, CAPZA1, FBXL3, UHMK1, AASDHPPT, SNRPD1, DESI2, RPRD1A, TMPO, KLHL11, SORT1, BROX, BZW1, VAMP7, NUP43, LIN7C, DNAJC10, NAA50, TFRC, DCP2, PTBP3, KDELR2, PRDX3, LETM1, CDK2, SMS, HK1, ARF3, CALU, CCT3, FAR1, H1-2, GNB1, TPM3, ADIPOR1, GNAI3, PRELID3B, DOCK1, BPNT2, RBM12, TMEM167A, EI24, SNRPE, SAR1A, CNOT9, KPNA4, TMED4, API5, MTDH, CSDE1, KIF1A, SEC23IP, NF2, CHCHD2, THRAP3, GPR180, NOTCH2, BUB3, SELENOI, GSPT1, PTTG1IP, RFC1, DENND11, SELENOF, FUBP1, SDE2, ACTR2, CSNK1A1, GALNT1, POMP, SUB1, PRKAR1A, RAP1B, EIF4E, VHL

Column: elife-29702-supp1.xlsx-2-Gene
Caption: it was derived from. Only RNAs that were detected by both methods were considered (**Supplementary file 1**)  Results of the RNA-Seq analysis used to generate Figure 4B
Genes (26): FOXRED2, SZRD1, DCP1A, VCAN, DICER1, AGO1, SRPRA, CACUL1, DNAJC2, NPEPPS, ATP2A2, KHSRP, RPS16, SPTLC1, PABPC1, CD2AP, ATP13A3, ATP6V0E1, NELFCD, RABL6, COLGALT1, OCRL, GPBP1L1, NOL8, DIAPH1, INTS14

Column: elife-29702-supp1.xlsx-3-Gene
Caption: it was derived from. Only RNAs that were detected by both methods were considered (**Supplementary file 1**)  Results of the RNA-Seq analysis used to generate Figure 4B
Genes (72): WLS, MCM4, CCT3, GLUL, METAP2, TOP2A, NUCKS1, CAPZA1, NAA50, SERF2, H4C16, LRPPRC, H3C1, YWHAZ, H2BC17, PRELID3B, RPL3, GNB1, PAICS, CDCA4, SRPK1, MRPS21, CAND1, CNN3, NAP1L1, H4C4, DAZAP1, COPB1, GLUD1, AHSA1, SRSF6, ARPC5, TMEM43, DESI2, GSR, H1-2, VCP, ACSL4, CDV3, CCNY, PNN, SNW1, BAZ2B, ATG10, PYGL, FUBP1, SNRPE, DEPDC1, MCL1, AHCY, TRAM1, ACTG1, FSTL1, HSPA9, SERBP1, LDHB, PCDH11X, H4C8, UQCRFS1, CDK4, SCOC, HNRNPU, SRP9, TFRC, H2AC25, HMGB1, CSE1L, AIMP1, NEDD4, CLNS1A, VDAC1, CSDE1
